Source: Rummagene, which extracts columns of genes from supplementary tables. Genes are given as human symbols even where the study used another organism, and not in the table's order.

Genes (19): ACP7, ADRA1A, APELA, BICDL2, CCKAR, CDH10, CDH7, CFAP47, GJA5, GJB2, KLHL4, KNDC1, LPO, NTSR1, NXNL1, RAPGEF3, RNF43, SYT1, TBATA
Column: fgene-13-991875.nxml--Gene_name
Caption: their co-expressed lncRNAs were significantly enriched. The top 10 co-expression pairs are listed in **Table 5**  The top 10 co-expression pairsC5orf46TEX38FGF11EXOC3L4CD96TMEM61SLC38A5NPAS2HIBCHFCRLA

Genes (10): C5orf46, CD96, EXOC3L4, FCRLA, FGF11, HIBCH, NPAS2, SLC38A5, TEX38, TMEM61
Column: fgene-13-991875.nxml--Gene

Paper: PMC9563993
